Source: Rummagene, which extracts columns of genes from supplementary tables. Genes are given as human symbols even where the study used another organism, and not in the table's order.

Genes (6): C2, C3, C4A, C5, C6, C7
Column: NIHMS687105-supplement-1.pdf-3-Unnamed_0
Caption: employed an iterative approach that combined structural computation and functional analyses with cryo-EM information (**Supplementary Results, Supplementary Fig. 1**)

Paper: PMC4472570
